Paper: PMC12490238 (part 1 of 2)
Gene lists read by software from the paper's tables and supplementary files (Rummagene). Names were converted to human gene symbols, whatever the organism studied; row order is not kept.

Column: mmc2.xlsx-diff_gene_Endo-Unnamed_0
Genes (904): AASDHPPT, ABCB7, ABCC4, ABCC5, ABHD18, ABL1, ABL2, ACACA, ACBD3, ACE, ACO2, ADAM9, ADAMTS10, ADAMTS12, ADAMTSL1, ADAMTSL3, ADCY9, ADGRB3, ADGRG6, ADGRL1, ADGRL2, ADGRL3, ADORA2B, AEBP2, AFAP1, AFDN, AGAP1, AGO3, AHCYL2, AHI1, AIG1, AKAP1, AKAP13, AKAP8L, AKT3, ALDH3A2, AMBRA1, ANK2, ANKH, ANKRD10, ANKRD11, ANKRD12, ANKRD28, ANKZF1, ANO6, ANP32B, ANTXR1, AOPEP, AOX1, AP1B1, AP3B1, APBA2, APOD, APOE, APPL1, APPL2, ARB2A, ARFGEF2, ARHGAP21, ARHGAP5, ARHGAP6, ARHGEF10, ARHGEF12, ARHGEF28, ARHGEF3, ARID1B, ARIH1, ARMC8, ASAP1, ASAP2, ASB3, ASCC1, ASCC2, ASCC3, ASH1L, ASPH, ATF1, ATG13, ATG3, ATL2, ATL3, ATOSA, ATP13A3, ATP13A5, ATP1A4, ATP2A1, ATP2B1, ATP2C1, ATP6V1D, ATP8A2, ATRX, ATXN1, AUTS2, AVL9, B3GALNT2, BAZ2B, BBS9, BCAS3, BICD1, BICRAL, BIN1, BLTP1, BLVRA, BMERB1, BMPR1A, BMPR2, BMS1, BNC2, BPTF, BRD7, BRD8, BTRC, BUB3, C7, CACNA2D1, CACNB2, CADPS2, CALM1, CALN1, CAMK4, CAPN1, CARMIL1, CAST, CCDC50, CCDC88A, CCPG1, CCSER1, CD2AP, CDC42BPA, CDC42BPB, CDH2, CDK14, CDK19, CDK5RAP2, CDK8, CDKAL1, CDON, CENPC, CEP162, CEP192, CEP295, CEP350, CEP57L1, CEP85L, CERS6, CFAP299, CHD9, CHN1, CHSY3, CLMN, CLTB, CNBP, CNN3, CNPPD1, CNTN6, COBLL1, COG6, COL19A1, COL1A2, COL4A2, COL8A1, COMMD1, COMMD10, CPD, CPEB3, CPED1, CREBRF, CRPPA, CRTC3, CRY1, CSAD, CSE1L, CSNK1G1, CSNK1G3, CSTF3, CTDSPL, CTNNAL1, CTNNB1, CTNND1, CUL3, CUX1, CWC27, CXADR, CYBRD1, DBI, DCAF5, DCAF6, DCAF8, DCC, DCHS2, DCN, DDAH1, DENND1A, DENND6A, DEPDC5, DGKE, DHX32, DHX57, DHX9, DIP2B, DIP2C, DISC1, DIXDC1, DLG1, DMD, DMWD, DNAAF9, DNAI4, DNAJB14, DNAJB4, DNAJC25, DOCK1, DOCK6, DOCK9, DOP1A, DPYSL2, DRC11, DSE, DST, DTNBP1, DUSP1, DYM, DYNLL2, EBF1, ECI2, EDEM3, EEA1, EEF1AKMT1, EEF1B2, EFNA5, EHMT1, EIF2AK1, EIF2B3, EIF4G3, ELF2, ELK3, ELMO1, ELN, ELOVL5, ELP2, EML5, EP300, EPAS1, EPB41, EPB41L3, EPHA3, EPM2AIP1, EPRS1, ERBB4, ERICH3, ERO1B, ETS1, ETV1, EXOC2, EXOC4, EXOC5, EXOC6B, EXT1, EYA2, FAF1, FAM135A, FAM193A, FBXL20, FBXL7, FBXO28, FBXW4, FCHO2, FCHSD2, FEZ1, FEZ2, FHIT, FKBP3, FKBP4, FKBP9, FLI1, FMNL2, FMNL3, FNDC3B, FOCAD, FOXJ3, FOXP1, FOXP2, FREM1, FRMD6, FRS2, FRYL, FUBP1, FUT9, G2E3, G3BP2, GAB1, GABARAPL1, GABRA6, GABRB1, GABRB2, GATAD2B, GBE1, GBF1, GFAP, GLCCI1, GLCE, GLE1, GMPR2, GNAQ, GNB1, GOLGB1, GOLM2, GOT1, GPATCH2, GPC5, GPC6, GPCPD1, GPHN, GRB10, GRID2, GRIK2, GRK5, GRM4, H2AZ2, HACL1, HEG1, HELZ, HERC2, HERC3, HERC4, HIF1A, HLTF, HM13, HMBOX1, HNRNPK, HP1BP3, HPSE2, HSD17B4, HSP90AA1, HSPA8, HSPA9, HSPG2, HTT, HUWE1, IBTK, IFT80, IFT88, IGFBP5, IL1RAPL1, ILRUN, INA, INPP4A, INPP4B, INPP5F, IP6K2, IQSEC1, ITGA1, ITGA10, ITGAV, ITGBL1, ITM2B, ITPR2, ITSN1, JAK1, JAZF1, JMJD6, KANSL3, KAT2B, KAT6B, KATNBL1, KBTBD2, KCND2, KCNK1, KCNQ5, KDM2A, KDM4C, KDM6A, KHDRBS1, KIAA1217, KIAA1671, KIAA1755, KIF13A, KIF2A, KIF3A, KMT2A, KMT2C, KPNA3, KPNA4, KRAS, KTN1, L3MBTL4, LAMB2, LAMC1, LARP4, LATS2, LDAH, LDLRAP1, LEF1, LEMD3, LHFPL6, LIMCH1, LIMK2, LMBRD1, LNPEP, LPCAT4, LPIN2, LRBA, LRCH1, LRFN5, LRP1B, LRPPRC, LRRC41, LRRC8C, LRRC8D, LRRFIP1, LRSAM1, LUC7L, LUC7L2, M6PR, MACO1, MACROH2A1, MADD, MAGI2, MAGI3, MAML3, MAN1A1, MAN1C1, MAP1B, MAP2, MAP2K1, MAP2K2, MAP2K6, MAP3K1, MAP3K3, MAPK1, MAPK9, MAPKBP1, MARCHF7, MAST4, MATR3, MAX, MBD1, MBNL1, MBP, MCM3AP, MCPH1, MCTP2, MED13L, MED21, MED6, METTL4, MGA, MIB1, MKLN1, MLLT10, MLLT3, MMP16, MON2, MORC3, MORF4L1, MPRIP, MRC2, MRI1, MRPL3, MRPS6, MRTFB, MSRB3, MT-CO1, MT-CO2, MT-CO3, MT-ND2, MT-ND3, MTIF3, MTMR6, MTOR, MXI1, MYO1D, MYO9A, MYOF, MYSM1, N4BP1, NAA15, NAA50, NAB1, NAGK, NALCN, NALF1, NAP1L5, NBEA, NBEAL1, NBR1, NCOA2, NCOA6, NCOA7, NCOR1, NDST1, NDUFA1, NDUFB10, NEBL, NEGR1, NELL1, NELL2, NEO1, NEUROD1, NF1, NFAT5, NFE2L2, NFIA, NFYC, NGLY1, NHSL2, NIPAL2, NLGN1, NME3, NMU, NOL7, NONO, NR2C2, NR2F2, NR3C1, NR6A1, NRIP1, NRXN1, NRXN3, NSD1, NSD2, NSD3, NSF, NSMCE1, NUFIP2, NUMB, NUP98, OAT, OGN, OLFM3, OMA1, OPTN, ORC4, OSMR, OXR1, OXSR1, P4HB, PAFAH1B2, PAK1, PAK2, PAPOLA, PARD3, PARG, PARP9, PATJ, PAX6, PBRM1, PBX3, PCDHGB5, PCMT1, PCMTD1, PCSK5, PDE10A, PDE4B, PDE4D, PDE7B, PDE8B, PDLIM5, PDS5B, PDZD2, PEAK1, PECR, PELI2, PER1, PER3, PEX14, PGM1, PGM5, PHF14, PHF20L1, PHF21A, PHIP, PHLDB1, PHLPP1, PHYHIP, PIK3R1, PKD2, PKP4, PLA2G4A, PLA2G6, PLCB1, PLCB4, PLCL1, PLEKHG3, PLEKHH2, PLOD2, PLXNA2, PMS1, PNRC2, PPA1, PPIA, PPIP5K2, PPM1E, PPP1R12A, PPP1R12B, PPP1R13B, PPP2R2A, PPP3CA, PREPL, PRICKLE4, PRIM2, PRKAA1, PRKCA, PRKCE, PRKCH, PRKCI, PRKD3, PRKG1, PRORP, PRPF18, PRPF31, PRPF40A, PRPF6, PRR16, PRRX1, PSD3, PSIP1, PSMA1, PSMA7, PSPC1, PTK2, PTPRB, PTPRD, PUM1, PUM2, PVALB, RAB11FIP2, RAB1A, RAB3GAP1, RAB7A, RABGAP1, RABGAP1L, RAD51B, RALGAPA1, RALGAPA2, RANBP17, RANBP3L, RANBP9, RAP1A, RASA1, RASA2, RASSF8, RBBP7, RBCK1, RBFOX2, RBM5, RBMS3, RBPJ, RBPMS, RBX1, RCAN2, RCN1, REEP3, RELCH, RERE, REV3L, RGS12, RHOBTB1, RIMS1, RIMS2, RIOK3, RNF115, RNF19A, RNF213, RNF217, RNF220, ROCK2, RPS18, RPS28, RPS6KB1, RPTOR, RSBN1L, RSRC1, RYR2, SAMD4A, SAMTOR, SAT1, SCAMP1, SCAPER, SCFD1, SCYL3, SEC23A, SEC24D, SEC61A2, SEMA3C, SEMA3E, SEMA6A, SENP5, SEPTIN8, SERPINE2, SESN1, SESTD1, SETBP1, SETD3, SETD7, SETX, SF3B3, SFPQ, SGCD, SH3D19, SIDT1, SIPA1L1, SLC12A2, SLC12A6, SLC19A3, SLC20A2, SLC25A12, SLC25A26, SLC2A12, SLC2A13, SLC33A1, SLC35A1, SLC38A2, SLC38A5, SLC47A1, SLC4A4, SLC6A1, SLIT2, SLTM, SMAD4, SMARCA2, SMC6, SMCHD1, SMG1, SNAP25, SND1, SNED1, SNF8, SNRPD3, SNX13, SNX19, SNX25, SOBP, SOX5, SP3, SPEN, SPICE1, SPIRE1, SPRED2, SPTBN1, SRBD1, SREK1, SRPK2, SSBP2, SSH2, ST6GAL1, ST6GALNAC3, ST7L, STAG1, STAM, STIM2, STK3, STK39, STON1, STOX2, STRN, STX3, SUCLA2, SUCLG2, SUN1, SVEP1, SYBU, SYNCRIP, SYNE2, SYNPO2, SYNRG, SYT1, SYT14, TANC1, TASOR2, TBC1D12, TBC1D8, TBC1D9, TBL1Y, TCF12, TEK, TERF2IP, TET1, TFAM, TFB1M, TFCP2, TFG, TFPI, THADA, THRAP3, THRB, THSD4, THSD7A, TIA1, TLE1, TLK2, TM9SF1, TM9SF3, TMCC1, TMEM131L, TMEM64, TMTC2, TMX3, TNFRSF10B, TNPO1, TNPO3, TNRC18, TNRC6B, TNRC6C, TNS1, TNS2, TPGS2, TRAF3, TRAPPC8, TRIM13, TRIM24, TRIP11, TRIP12, TRPC4AP, TRPM7, TRPS1, TSC22D2, TSEN54, TTBK2, TTC19, TTC28, TUT4, UBAC2, UBAP2L, UBE2D2, UBE2E2, UBE2G2, UBE2K, UBE3A, UBR3, UBR4, UCHL5, UNC5D, UNC80, UPF3B, USP20, USP24, USP33, USP34, USP47, USP48, USP53, USP8, UST, UTRN, UVRAG, VCL, VEZT, VMP1, VPS13B, VPS13D, VPS37B, VSNL1, VTA1, VTI1A, WASHC4, WDFY2, WDR44, WDR59, WDR82, WWC2, XPO7, XRCC5, XRN1, YAP1, YES1, YLPM1, YWHAG, ZBTB46, ZBTB7C, ZC2HC1A, ZC3H14, ZC3H18, ZDHHC14, ZDHHC3, ZEB1, ZFAND3, ZFAND5, ZFPM2, ZFR, ZFYVE16, ZHX2, ZHX3, ZIC1, ZMYND8, ZNF134, ZNF148, ZNF160, ZNF385B, ZNF407, ZNF423, ZNF512, ZNF518B, ZNF592, ZNF609, ZNF638, ZNF644, ZNF652, ZNF654, ZNF700, ZNF704, ZNF93, ZNHIT6, ZSWIM5

Column: mmc2.xlsx-diff_gene_Golgi-Unnamed_0
Genes (2022): AACS, AAK1, AARS1, AASDHPPT, ABAT, ABCA6, ABCA9, ABCB9, ABCE1, ABCG1, ABCG4, ABHD16A, ABHD17A, ABHD3, ABI1, ABI2, ABITRAM, ABLIM1, ABLIM2, ABLIM3, ABRAXAS2, ACACB, ACAD11, ACLY, ACO1, ACO2, ACP1, ACP2, ACSL1, ACSL3, ACSL4, ACSL6, ACTB, ACTG1, ACTR10, ACTR1A, ADAMTS13, ADAMTSL1, ADAP1, ADARB1, ADARB2, ADCY3, ADCYAP1R1, ADD1, ADGRF3, AEN, AFDN, AFF2, AFF3, AFF4, AFG2A, AFG2B, AFTPH, AGA, AGL, AGPAT1, AGTPBP1, AHDC1, AIFM1, AIM2, AKAP1, AKAP11, AKAP6, AKIP1, AKIRIN2, AKR1B1, AKR7A2, AKT1, AKTIP, ALDOA, ALDOC, ALKBH2, AMD1, AMOTL2, AMPD2, AMPD3, ANKDD1B, ANKIB1, ANKRD26, ANKRD39, ANKRD46, ANKRD54, ANKS1B, ANKS6, ANO4, ANO6, ANP32A, ANP32E, ANXA7, AOPEP, AP1M1, AP3M2, APBA1, APBB1IP, APC, APLP1, APLP2, APMAP, APOL5, APP, APTX, ARAP1, ARAP3, ARF1, ARF5, ARFGAP2, ARFGEF3, ARHGAP12, ARHGAP17, ARHGAP32, ARHGAP35, ARHGAP5, ARHGEF37, ARHGEF9, ARID2, ARIH2, ARK2C, ARL1, ARL14EP, ARL4A, ARL6IP5, ARL8A, ARL8B, ARMC2, ARMC6, ARPP21, ARVCF, ASAP2, ASL, ATAD2B, ATCAY, ATF4, ATG13, ATG4B, ATG4C, ATG9A, ATOSA, ATP11A, ATP11C, ATP1A1, ATP1B1, ATP1B2, ATP1B3, ATP23, ATP2A1, ATP2A2, ATP2B1, ATP5F1A, ATP5F1C, ATP5F1D, ATP5F1E, ATP5IF1, ATP5ME, ATP5MJ, ATP5PF, ATP6AP1, ATP6AP2, ATP6V0D1, ATP6V1D, ATP7A, ATP9A, ATPAF2, ATXN2L, ATXN7L3, ATXN7L3B, AZI2, B2M, B3GALNT1, B3GALNT2, B3GNT2, B4GALT3, B4GALT5, B4GAT1, BABAM2, BACE1, BAG5, BAIAP2, BAZ1B, BAZ2A, BCAT1, BCL10, BCL11A, BCLAF1, BDP1, BFAR, BLCAP, BLMH, BLOC1S2, BLVRA, BMI1, BMS1, BNIP3, BNIP3L, BORCS7, BPNT1, BPNT2, BPTF, BRCA1, BRD1, BRD10, BRD9, BRMS1L, BROX, BRPF3, BRWD1, BSCL2, BSG, BUB3, C1GALT1, C1QTNF4, C5orf15, C6, CA8, CAAP1, CACNA1D, CACNA2D3, CACNB2, CACNB3, CACNB4, CACNG3, CADM3, CADPS2, CALB1, CALB2, CALM1, CALR, CALU, CAMK2B, CAMK2D, CAMK2N1, CAMK4, CAMKK1, CAMKK2, CAMSAP2, CAND2, CAP1, CAPN5, CAPZA2, CARM1, CASP3, CBLN1, CBR1, CBX1, CBX4, CBX5, CBX6, CCBE1, CCDC112, CCDC12, CCDC122, CCDC13, CCDC136, CCDC148, CCDC149, CCDC174, CCDC18, CCDC25, CCDC66, CCDC7, CCDC88C, CCNDBP1, CCNG2, CCNI, CCNY, CCT3, CCT4, CCT5, CCT8, CD163L1, CD164, CD200, CD276, CD2BP2, CD320, CD46, CD81, CD99L2, CDADC1, CDC37, CDC40, CDC42BPA, CDC42EP3, CDC50A, CDH2, CDH7, CDIP1, CDK14, CDK5RAP2, CDK6, CDK7, CDK8, CDKL1, CDKN1B, CDKN2D, CEBPG, CEBPZ, CELF3, CELF4, CELF6, CENATAC, CENPC, CENPP, CEP126, CEP170, CEP44, CERT1, CETN3, CFAP298, CFAP299, CFAP410, CFAP43, CFAP61, CFAP77, CFDP1, CFL1, CGREF1, CHAMP1, CHCHD10, CHD3, CHD4, CHD6, CHD7, CHGB, CHKA, CHMP4B, CHN2, CHORDC1, CHP1, CHPF, CHTOP, CIAO2B, CISD2, CIT, CKAP4, CKB, CLCN2, CLCN3, CLCN6, CLEC2L, CLIP3, CLTA, CLTB, CMTM6, CMYA5, CNIH1, CNOT2, CNOT4, CNPPD1, CNR1, CNRIP1, CNST, COG5, COL4A1, COMMD1, COP1, COPB2, COPG1, COPS6, COPS7A, COPZ1, COQ10B, COQ4, CORO1C, COX4I1, COX5A, COX7B, COX7C, COX8A, COXFA4, CPEB1, CPEB3, CPLX1, CPNE2, CPPED1, CPSF1, CPSF4, CPSF6, CPVL, CRACD, CREBL2, CREBRF, CRELD1, CRIM1, CRTAC1, CRTC1, CRYBG3, CSDC2, CSDE1, CSGALNACT2, CSMD1, CSMD2, CSNK1A1, CSNK1D, CSNK1E, CSPP1, CSRNP3, CTBP1, CTSD, CTSS, CTTNBP2NL, CUL3, CUX2, CWC15, CWF19L2, CX3CL1, CYB561, CYB5A, CYB5B, CYC1, CYCS, CYGB, CYP20A1, CYP7B1, CYTH2, D2HGDH, DAAM1, DACH1, DACT3, DAG1, DAGLA, DAP, DAP3, DBN1, DBNL, DCAF17, DCAF8, DCBLD2, DCC, DCP1A, DCP1B, DCTN1, DCTN4, DCTN5, DCTN6, DCUN1D1, DCUN1D2, DCXR, DDAH1, DDHD1, DDIT4, DDOST, DDX18, DDX25, DDX3X, DDX50, DEAF1, DEGS1, DELE1, DENND1B, DENND4A, DEPDC5, DEXI, DGCR2, DGCR8, DGKB, DGKD, DGKI, DHCR24, DHX15, DHX35, DHX57, DIP2B, DIPK1B, DIRAS2, DLC1, DLG1, DMAC1, DMAC2L, DMD, DMTF1, DMTN, DMWD, DNAAF9, DNAH8, DNAI4, DNAJA1, DNAJB14, DNAJB4, DNAJB9, DNAJC12, DNAJC16, DNAJC21, DNAJC3, DNAJC5, DNAJC7, DNASE2, DNM1L, DNM3, DOCK10, DOK5, DOP1B, DPH2, DPP8, DPY19L1, DPYD, DPYSL2, DRAP1, DROSHA, DSCAML1, DSTN, DTNB, DTNBP1, DTX1, DTX3, DUSP18, DUSP26, DVL1, DYM, DYNC1I2, DYNLL1, DYNLL2, DYNLRB2, DYNLT1, DYNLT3, DYRK1A, DYRK2, DZANK1, ECD, ECHDC1, ECI1, ECI2, EDEM2, EDIL3, EEF1A1, EEF1A2, EEF1B2, EEF2, EFCAB6, EFCC1, EHD1, EHD3, EI24, EID2, EIF1AX, EIF2AK1, EIF2AK2, EIF2B3, EIF3A, EIF3K, EIF4A2, EIF4EBP2, EIF4G1, EIF4G3, EIF5, ELAC2, ELOC, ELOVL6, ELP4, EMB, EMC2, ENO2, ENSA, ENTR1, EPB41L1, EPB41L3, EPDR1, EPM2AIP1, EPN2, ERCC3, ERCC4, ERCC6, ERCC6L2, ERGIC2, ERH, ERI2, ERICH2, ERLIN2, ERN1, ERO1B, ESD, ESRRG, ETFRF1, ETV1, ETV5, ETV6, EVL, EXD2, EXPH5, EXT2, FAAH, FADS2, FAIM, FAIM2, FAM120C, FAM174A, FAM185A, FAM199X, FAM221A, FAM3A, FAM3C, FAM8A1, FANCM, FAR1, FAR2, FASTKD1, FAT3, FBF1, FBXL17, FBXO21, FBXO25, FBXO31, FBXO33, FBXO4, FCHO2, FCSK, FDFT1, FDPS, FDX1, FECH, FEM1C, FER1L5, FHIP2A, FKBP14, FKBP4, FKBP8, FKRP, FLVCR1, FMR1, FNBP1, FNBP1L, FNBP4, FNDC4, FNDC5, FNTB, FRA10AC1, FRMD4A, FRMPD4, FRRS1L, FRYL, FSCN1, FSD1, FUBP1, FUCA2, FUNDC2, FUT5, FUT8, FUT9, FXR1, FXR2, FZR1, G2E3, G3BP2, GABARAPL1, GABRA2, GABRA6, GABRB3, GABRG2, GAD2, GALNT10, GALNT13, GALNT14, GAPDH, GAREM1, GARRE1, GATAD2B, GATC, GCC2, GDAP1L1, GDE1, GDI1, GEMIN8, GET3, GET4, GFPT1, GID4, GLG1, GLRX, GLRX5, GLS, GLYATL1B, GLYR1, GMFB, GNAO1, GNAQ, GNAS, GNAZ, GNB1, GOLGA2, GOT1, GPBP1, GPBP1L1, GPD1, GPM6A, GPN1, GPR137, GPR161, GPR162, GPR176, GPR180, GPR22, GPR61, GPR85, GPRC5B, GRIA2, GRIA4, GRID2, GRIK1, GRIK3, GRIN2A, GRK2, GRK3, GRM3, GRM5, GRN, GRSF1, GSPT1, GSTA4, GTF2E2, GTF3C1, GTPBP8, GUCY1B1, GVQW3, GZF1, H1-10, H2AZ2, HACD3, HADHA, HAPLN1, HAPLN4, HAUS2, HCFC2, HCN1, HCN4, HDAC10, HDGFL3, HEATR5B, HECTD1, HELQ, HERC2, HERPUD1, HEXB, HEXIM1, HFM1, HIBCH, HIF1A, HIP1R, HLCS, HMGA1, HMGCL, HMGCR, HMGCS1, HNRNPA3, HNRNPC, HNRNPD, HNRNPH1, HNRNPK, HNRNPR, HOMER2, HOMER3, HP1BP3, HPCAL4, HPRT1, HRH3, HS3ST5, HS6ST3, HSCB, HSD17B12, HSD17B7, HSP90AA1, HSP90AB1, HSP90B1, HSPA5, HSPA8, HSPA9, HSPH1, HTR5A, HTR7, HUWE1, HYCC2, ICA1, IDI1, IDS, IFT140, IFT27, IFT88, IGF2R, IL6ST, ILF3, ILK, IMMP1L, INA, INIP, INPP5F, INSIG1, INSR, INTS11, INTS6, INTS8, IQGAP1, IQSEC1, IQSEC3, IRAK1BP1, IRS1, IRS2, ITCH, ITGAE, ITGB1BP1, ITGB3BP, ITM2B, IVNS1ABP, JAK1, JAKMIP2, JAZF1, JMJD1C, JMJD6, JPH4, JPT2, JUND, KANSL1L, KAT2B, KBTBD2, KCNA3, KCNC1, KCNC2, KCND3, KCNIP4, KCNJ9, KCTD10, KCTD16, KDM2A, KDM3A, KDM5B, KHDRBS1, KHSRP, KIAA0408, KIAA0513, KIAA0825, KIAA1217, KIDINS220, KIF22, KIF26B, KIF3A, KIF3B, KIF3C, KIF5A, KIF5B, KIF5C, KIFAP3, KIFBP, KIRREL1, KLC1, KLC2, KLF3, KLHDC10, KLHL11, KLHL15, KLHL27, KLHL28, KLHL32, KLHL41, KLHL7, KLK5, KMT5A, KMT5B, KPNA1, KPNA4, KPNA5, KPNB1, KPTN, KRABD2, KRIT1, KXD1, KYAT3, LAMP1, LAMTOR1, LAMTOR4, LANCL1, LARS2, LDAH, LDLR, LDLRAP1, LEPROTL1, LETMD1, LGI1, LGR4, LHX5, LIFR, LIG3, LIMCH1, LIMD1, LIMS1, LIN28B, LINGO1, LINGO2, LINS1, LMAN2, LMBR1, LMNA, LMTK1, LNX2, LPCAT1, LPGAT1, LPIN2, LRFN5, LRIG1, LRMDA, LRP1, LRP11, LRP1B, LRPAP1, LRRC28, LRRC3B, LRRC41, LRRC4C, LRRC58, LRRC8B, LRRIQ3, LSM4, LSS, LUC7L3, LUZP2, LYPD6B, LYSMD2, LYST, LZIC, LZTR1, M6PR, MAB21L1, MACO1, MACROH2A1, MAGED1, MAGEH1, MAP3K3, MAP3K5, MAP3K9, MAP4, MAP7D2, MAP9, MAPDA, MAPK1, MAPK6, MAPRE2, MARCHF2, MARK4, MAST1, MAST4, MAT2B, MATR3, MBD3, MBD5, MBNL1, MBOAT2, MBP, MCF2, MCF2L, MCFD2, MCTP1, MDM2, ME2, ME3, MEAF6, MED14, MED17, MED28, MED29, MED6, MED8, MEF2A, MEF2C, MEGF10, MEGF9, MEMO1, METTL16, METTL21A, METTL4, METTL8, METTL9, MFN2, MFSD6, MFSD8, MGAT5B, MGRN1, MGST3, MICAL3, MIEN1, MIGA1, MIGA2, MIMS2, MINDY2, MKLN1, MKRN1, MKRN2, MKS1, MLEC, MLH3, MLLT11, MMADHC, MMUT, MOAP1, MOB4, MORC2, MORF4L1, MORF4L2, MOSMO, MPC1, MPC2, MPHOSPH10, MPHOSPH8, MPP1, MPPED1, MPPED2, MPRIP, MPV17L2, MPZL1, MRFAP1L1, MRNIP, MROH1, MRPL14, MRPL15, MRPL21, MRPL34, MRPL38, MRPL42, MRPL43, MRPL46, MRPL47, MRPL52, MRPS14, MRPS17, MRPS27, MRPS6, MRTFB, MSANTD2, MSMO1, MT-ND2, MT-ND3, MTAP, MTARC2, MTCH1, MTCL3, MTDH, MTERF1, MTERF4, MTPN, MTSS2, MTURN, MTUS2, MVB12A, MVD, MXI1, MYBL1, MYC, MYH10, MYL12A, MYO3B, MYOM2, MYPOP, N4BP2, NAA25, NAA38, NAA60, NAALAD2, NAB1, NADK2, NAGK, NAGPA, NAP1L4, NAP1L5, NAPEPLD, NAPG, NBL1, NCAM2, NCBP2, NCDN, NCEH1, NCKAP5, NCOA4, NCOA5, NCOA7, NCOR1, NCSTN, NDFIP1, NDN, NDRG3, NDRG4, NDST1, NDST3, NDST4, NDUFA12, NDUFA5, NDUFA9, NDUFB1, NDUFB4, NDUFB7, NDUFC2, NDUFS4, NDUFS6, NDUFS8, NDUFV3, NEBL, NECTIN1, NEFL, NEK1, NEK10, NELFA, NELFB, NETO1, NEU3, NEUROD2, NFAT5, NFE2L1, NFKBIA, NGEF, NGLY1, NHSL1, NIN, NIPAL3, NIPBL, NIPSNAP2, NKAIN3, NLGN2, NLGN3, NLGN4Y, NME3, NMT1, NMU, NOL7, NOL9, NOP56, NOSIP, NOX4, NPDC1, NPHP1, NPPC, NPRL2, NPTN, NPTX1, NQO2, NR1D2, NR3C2, NRBP1, NRIP1, NRROS, NRXN2, NSD1, NSD2, NSDHL, NSF, NSG1, NSG2, NSL1, NSUN2, NT5C2, NT5C3B, NTRK3, NUB1, NUBPL, NUDC, NUDCD1, NUDCD3, NUDT21, NUDT3, NUDT8, NUDT9, NUFIP2, NUMBL, NUP133, NUP50, NUP88, NXF1, NYAP2, OAT, OCIAD1, ODAD3, OGA, OGFRL1, OGG1, OLA1, OLFM1, OPCML, OPTN, ORC2, ORC4, ORMDL1, OSBPL2, OSBPL3, OSBPL6, OSTC, OTOGL, OTUD4, OTUD5, OTUD6B, OXCT1, OXNAD1, OXR1, P3H4, P4HA1, P4HA3, P4HB, PACRGL, PACSIN1, PAFAH1B1, PAFAH2, PAH, PAIP2, PAK1, PALB2, PALM2AKAP2, PALS1, PALS2, PANK1, PANK3, PAPOLA, PAPOLG, PAPPA2, PAPSS1, PAPSS2, PARK7, PARN, PARVA, PASK, PAX2, PBX1, PCBD1, PCBP1, PCBP3, PCDHAC2, PCDHGB5, PCMTD1, PCMTD2, PCNP, PCP2, PCP4, PCSK1N, PCSK5, PCTP, PDE12, PDE4A, PDE7B, PDE9A, PDHA1, PDIA3, PDIA4, PDXK, PEA15, PECR, PELI1, PELI2, PER3, PEX1, PEX3, PFDN1, PFDN2, PFKFB3, PFKFB4, PFKP, PGAP4, PGBD5, PGM3, PGP, PGRMC1, PGS1, PHACTR2, PHACTR4, PHAX, PHF11, PHF20L1, PHF21A, PHF6, PHKB, PHYHIPL, PIGM, PIK3IP1, PIK3R3, PINX1, PIP4P2, PIP5K1B, PITPNB, PITPNM2, PITRM1, PKD1L1, PKP4, PLA2G7, PLA2R1, PLCB4, PLCH1, PLEK, PLEKHA5, PLEKHB2, PLEKHD1, PLEKHH2, PLP1, PLPP3, PLS3, PLXNA4, PLXNC1, PML, PMPCB, PNKD, PNMA1, PNMA2, PNMA8A, PNPLA4, PNPLA8, PNPO, PODXL2, POFUT3, POGLUT1, POGZ, POLB, POLR2F, POLR3B, POP5, POU2F1, PPFIA3, PPIA, PPIB, PPM1A, PPM1B, PPM1D, PPM1F, PPM1G, PPM1K, PPM1L, PPOX, PPP1CA, PPP1R12A, PPP1R21, PPP1R3F, PPP1R7, PPP1R8, PPP2R1A, PPP2R2C, PPP2R3C, PPP2R5A, PPP2R5B, PPP3CB, PPP4R3B, PPP4R4, PPP6R3, PRAF2, PRDM2, PRDX3, PRDX5, PRIMPOL, PRKAB2, PRKACB, PRKAG2, PRKAR1A, PRKCB, PRKCI, PRKCZ, PRMT2, PRNP, PRPF18, PRPSAP2, PRRC2B, PRUNE2, PRXL2A, PRXL2B, PSD3, PSMB7, PSMC5, PTAR1, PTCD1, PTCD2, PTCD3, PTCHD1, PTEN, PTGES3, PTOV1, PTP4A1, PTP4A2, PTPN12, PTPRE, PTPRF, PTPRR, PTPRS, PUF60, PUM1, PUM2, PUS7L, PVALB, PXN, PYGB, QPCTL, QPRT, QRSL1, R3HCC1, R3HDM2, RAB10, RAB11FIP2, RAB11FIP5, RAB15, RAB18, RAB24, RAB27B, RAB2A, RAB39B, RAB3B, RAB3C, RAB4A, RAB6B, RABAC1, RABGAP1L, RABGGTB, RAC1, RACK1, RAD23B, RAD54L2, RAE1, RALGDS, RALGPS1, RAN, RANGAP1, RAPGEF4, RAPH1, RARS1, RASA1, RASSF8, RBBP6, RBCK1, RBFOX1, RBL1, RBM10, RBM14, RBM18, RBM22, RBM34, RBM48, RBMS1, RBMXL1, RBX1, RCAN2, RCAN3, RCC1, RCL1, RCN2, RDH11, REEP2, REEP5, RELL2, RETREG2, REV1, REXO2, RFC1, RFK, RFXAP, RGS12, RGS17, RGS7, RGS8, RHBDD2, RHOA, RHOBTB3, RILPL1, RIMBP2, RIPK1, RMI1, RNASEH1, RNASET2, RND2, RNF103, RNF11, RNF121, RNF130, RNF141, RNF146, RNF157, RNF187, RNF19A, RNF217, RNF38, RNF40, RNFT2, RNGTT, RNPS1, ROGDI, ROS1, RPH3A, RPL10A, RPL13, RPL15, RPL22, RPL27, RPL30, RPL34, RPL36AL, RPL37A, RPL4, RPL7, RPL7L1, RPL9, RPLP2, RPN1, RPN2, RPP30, RPS16, RPS19, RPS21, RPS27A, RPS28, RPS3, RPS4X, RPS5, RPS6, RPS6KA3, RPS9, RPUSD3, RRM2B, RRP1, RSBN1, RSL1D1, RSRP1, RTCA, RTKN, RTN1, RTN4, RTN4R, RUFY3, RUNDC3B, RUNX1T1, RUNX2, RUSC1, RUSC2, RYBP, RYR1, RYR2, RYR3, S100B, S100PBP, SAE1, SAFB2, SALL2, SAMHD1, SAP18, SAR1A, SARAF, SARS1, SATB1, SC5D, SCAF8, SCAMP1, SCAMP2, SCAMP3, SCAMP4, SCAPER, SCIN, SCN1B, SCN2B, SCN3A, SCRG1, SCRN1, SDF4, SDHA, SDHAF2, SDK1, SEC11C, SEC22B, SEC23B, SEC62, SELENOI, SEM1, SEMA3F, SEMA7A, SENP5, SENP7, SEPTIN11, SEPTIN5, SEPTIN6, SEPTIN8, SERINC1, SERINC3, SERPINB1, SETD7, SETMAR, SETX, SGSM1, SGSM3, SH2D3C, SH3BP5, SH3GL2, SH3PXD2A, SHANK3, SHC3, SHISA4, SHISA9, SHROOM3, SINHCAF, SIRT2, SIRT3, SIRT5, SLAIN1, SLC12A5, SLC15A4, SLC1A1, SLC1A6, SLC20A2, SLC22A17, SLC22A23, SLC25A10, SLC25A21, SLC25A22, SLC25A23, SLC25A27, SLC25A3, SLC25A4, SLC25A40, SLC25A43, SLC26A11, SLC27A4, SLC2A1, SLC30A7, SLC35A3, SLC35F4, SLC38A1, SLC38A10, SLC38A12, SLC39A10, SLC39A3, SLC39A9, SLC41A3, SLC67A1, SLC6A1, SLC6A5, SLC71A2, SLC8A1, SLC9A6, SLC9A8, SLC9B1, SLC9B2, SLF1, SLTM, SLU7, SLX4IP, SMAD2, SMAD7, SMARCA4, SMARCAD1, SMCHD1, SMIM13, SMIM14, SMNDC1, SMPD4, SMU1, SNAP25, SNAPC1, SNAPC5, SNCA, SNCAIP, SNCB, SNCG, SND1, SNF8, SNN, SNPH, SNRK, SNRNP200, SNX10, SNX18, SNX19, SOCS2, SOD1, SOD2, SOHLH2, SORBS2, SOX5, SOX9, SP3, SPATA7, SPCS1, SPCS3, SPDL1, SPECC1, SPINT2, SPMIP1, SPOCK2, SPP1, SPRING1, SPTB, SPTBN1, SPTSSA, SQLE, SRCIN1, SREBF2, SREK1IP1, SRGAP1, SRP72, SRP9, SRPRA, SRRM3, SRSF11, SRSF3, SRSF6, SS18L1, SSBP3, SSH1, SSR3, ST3GAL5, ST8SIA3, ST8SIA4, STARD4, STAT1, STEEP1, STIM1, STIP1, STK10, STK11IP, STK38, STK39, STMN1, STMN2, STMN3, STOML2, STON1, STON2, STT3A, STX6, STXBP1, STXBP5, STYX, STYXL1, SUB1, SUCLA2, SUCLG1, SULF2, SULT4A1, SUPT16H, SURF4, SV2A, SV2B, SYN2, SYNDIG1, SYNE2, SYNGR1, SYNGR3, SYNJ1, SYNJ2, SYNM, SYNRG, SYT1, SYT11, SYT12, SYT3, SYT4, TAB1, TACC2, TADA2A, TAF13, TAF1B, TAF1D, TAF8, TANC2, TARS1, TASOR2, TBC1D1, TBC1D16, TBC1D24, TBC1D31, TCAF1, TCEAL2, TCEANC, TCOF1, TDG, TDRP, TECPR2, TEF, TENM4, TENT4B, TERF1, TERF2IP, TFAP2A, TFB1M, TFDP2, TGFBR1, TGOLN2, THAP5, THEM4, THOC7, THRAP3, THSD4, THTPA, THY1, THYN1, TIA1, TIGAR, TIGD1, TIMM21, TIMP3, TKT, TLCD3B, TLL1, TM2D1, TM2D2, TMCC3, TMED10, TMEFF2, TMEM150C, TMEM151A, TMEM167A, TMEM178A, TMEM178B, TMEM179, TMEM203, TMEM248, TMEM25, TMEM260, TMEM35A, TMEM41B, TMEM59, TMEM59L, TMEM67, TMEM8B, TMEM9, TMEM9B, TMOD2, TMTC1, TMTC2, TMUB2, TMX1, TMX4, TNFRSF21, TNIP1, TNKS2, TNNI3K, TNS1, TOGARAM1, TOLLIP, TOM1L2, TOMM22, TOP1MT, TP53INP1, TPCN1, TPD52, TPD52L2, TPI1, TPM1, TPR, TPRA1, TPRKB, TPST2, TPT1, TRA2A, TRAF2, TRAPPC10, TRAPPC13, TRAPPC14, TRDMT1, TRERF1, TRIB1, TRIM13, TRIM32, TRIM52, TRIM9, TRIO, TRMT10C, TRMT9B, TRNP1, TRNT1, TRPM3, TSC2, TSC22D1, TSFM, TSN, TSPAN18, TSPAN3, TSPYL1, TTC21B, TTC3, TTLL5, TTYH3, TUBA1B, TUBA4A, TUBA8, TUBB, TUBB3, TUSC2, TUT7, TXN2, TXNL4A, TYW3, U2SURP, UBA1, UBB, UBE2D1, UBE2D2, UBE2O, UBE2S, UBE2W, UBE4A, UBL3, UBL5, UBP1, UBQLN1, UBR1, UBR2, UBXN2A, UBXN4, UFSP2, ULK2, UNC119, UNC13B, UPP1, UQCC5, UQCRB, UQCRQ, URGCP, UROD, UROS, USP42, UTP14C, UTRN, VAPA, VCPIP1, VDAC1, VDAC2, VDAC3, VEGFA, VEZF1, VIRMA, VMA22, VOPP1, VPS28, VPS29, VPS35L, VPS8, VSNL1, VSTM2L, VTI1B, WAC, WASF3, WASL, WBP2, WDR1, WDR27, WDR47, WDR59, WDR75, WFS1, WIPF2, WIPF3, WIPI2, WNK1, WTAP, WWOX, XPC, XPO1, XRCC4, XRN1, XYLB, YAE1, YBX1, YEATS2, YME1L1, YPEL5, YTHDC2, YWHAB, YWHAZ, ZBED1, ZBTB17, ZBTB20, ZBTB35, ZBTB38, ZBTB4, ZBTB46, ZBTB7A, ZBTB7C, ZC3H15, ZC3H7B, ZCCHC10, ZCCHC12, ZCCHC17, ZCRB1, ZDHHC14, ZDHHC17, ZDHHC8, ZFAND3, ZFAND5, ZFP14, ZFP37, ZFP91, ZFR, ZFTRAF1, ZFYVE21, ZFYVE28, ZIC1, ZIC2, ZIC4, ZMYM5, ZMYND11, ZNF112, ZNF12, ZNF143, ZNF16, ZNF160, ZNF175, ZNF177, ZNF181, ZNF222, ZNF24, ZNF263, ZNF28, ZNF280D, ZNF287, ZNF304, ZNF326, ZNF350, ZNF354B, ZNF385A, ZNF385C, ZNF44, ZNF445, ZNF462, ZNF484, ZNF502, ZNF514, ZNF528, ZNF555, ZNF592, ZNF629, ZNF638, ZNF644, ZNF664, ZNF672, ZNF696, ZNF92, ZNHIT6, ZSCAN23, ZSWIM6, ZW10, ZXDC, ZZEF1
